Paper: PMC12141180
Gene lists read by software from the paper's tables and supplementary files (Rummagene). Names were converted to human gene symbols, whatever the organism studied; row order is not kept.

Column: 18_2025_5764_MOESM1_ESM.xlsx-MTK_20-upDEGs-Symble
Genes (246): AASS, ABRAXAS1, ADPGK, ANKLE2, ANKRD10, ANLN, ARL6IP6, ATG4C, ATIC, B3GALNT2, BMPR1A, BNIP3, BPNT1, CCDC25, CCDC86, CCNA2, CCT3, CCT4, CCT8, CDC40, CEP152, CHD1, CHORDC1, CKS2, CLDND1, CLPX, CNBP, CNKSR3, COA6, COG2, CSPP1, CWF19L2, CYFIP1, DARS1, DDIT4, DDX31, DEPDC1, DEPDC1B, DHX15, DYNC2I1, ECHS1, ECI2, EEF1G, EIF3A, EIF3E, EIF4A1, ENO1, ERLIN1, EXOSC10, EZH2, FAM13A, FAM162A, FANCM, FASTKD4, FBL, FERMT2, FXR1, GAPDH, GBE1, GEMIN5, GLRX3, GPN3, GTF3C3, HDAC3, HEATR1, HSP90AB1, IARS2, INTS8, ITCH, JAGN1, JAM3, KDM1A, KIF20B, KIZ, KYAT3, LDHA, LOC102724594, LRBA, LRPPRC, LTA4H, LUC7L3, MALSU1, MARCHF7, MARS2, METAP1, MGST1, MITD1, MRPL14, MRPL19, MRPL21, MRPL39, MRPL45, MTFR1, NBEAL1, NCAPD3, NDUFB6, NME2, NOA1, NOB1, NOC3L, NOP16, NPIPB3, NPM1, NSUN2, NUDT5, NUP160, NUP205, OIP5, PABPC1, PAICS, PALS1, PARP4, PBX4, PCID2, PDCD6IP, PFKFB3, PGM2, PHB1, PHF3, PINX1, PNN, PNP, PNRC1, PNRC2, PPP1CC, PPP6R3, PRDX3, PRKD3, PRMT5, PRP4K, PRPF38B, PRPF40A, PSMD6, PTCD3, PUS3, PYGL, RAB3GAP1, RACK1, RBFA, RBM17, RCC1, RGS10, RPF2, RPL10, RPL10A, RPL11, RPL12, RPL13, RPL13A, RPL14, RPL17, RPL21, RPL22L1, RPL23, RPL26, RPL27, RPL27A, RPL28, RPL30, RPL31, RPL32, RPL35, RPL35A, RPL36AL, RPL37A, RPL38, RPL39, RPL4, RPL41, RPL7, RPL7A, RPL9, RPLP0, RPLP1, RPLP2, RPS10, RPS11, RPS12, RPS13, RPS14, RPS15A, RPS16, RPS17, RPS18, RPS19, RPS20, RPS21, RPS23, RPS25, RPS26, RPS27A, RPS28, RPS29, RPS3, RPS3A, RPS5, RPS6, RPS7, RPS8, RPS9, RPSA, RSRC2, SDHD, SF3B1, SF3B6, SKP2, SLC16A1, SLC25A5, SLC38A2, SNRNP48, SNRPA1, SNX2, SNX5, SPTLC1, SRSF11, SS18L2, STC1, STOML2, STXBP4, TEX10, THAP11, TIPARP, TMEM60, TMX1, TNPO1, TOPORS, TPI1, TPT1, TRAM1, TRPM7, TTK, TYW1B, UBA6, UBAC1, UBE2G2, UBR5, UHRF2, VKORC1, WRN, XRCC6, XRN2, ZBTB11, ZDHHC20, ZMYM2, ZNF207, ZNF277

Column: 18_2025_5764_MOESM1_ESM.xlsx-MTK_20-downDEGs-Symble
Genes (359): ABCG4, ABLIM3, ACP2, ACSL6, ACVR1B, ADAM11, ADARB1, ADCY1, ADCY5, ADD2, AFAP1L2, AGAP2, AMER3, ANK1, ANO4, APBA1, ARF3, ARHGAP20, ARHGDIG, ASIC4, ATP1A3, BRINP1, BRINP3, BRSK1, C11orf87, C1orf115, C22orf42, C4B, CACNA1D, CACNA1G, CACNA1I, CACNG5, CACNG8, CADM3, CAMK2B, CAMK2N2, CAMKV, CASKIN1, CCDC85A, CDC42EP1, CDH18, CDH22, CDH23, CDH4, CDK5R2, CDKN2D, CDRT4, CELF3, CELF4, CELF6, CFAP221, CFAP410, CHGB, CHRM2, CHRNA2, CHRNA3, CHRNA4, CHST15, CKMT1B, CLCN2, CLSTN2, CLVS1, CNIH2, CNTN1, CNTN2, CNTN3, CNTNAP4, CNTNAP5, COL11A2, COL25A1, CORO6, CPE, CPLX2, CPNE5, CRHR1, CRTAC1, CTNND2, CYP4X1, DCDC1, DGKG, DIRAS3, DLG2, DLG4, DLGAP3, DMTN, DNAJC6, DOC2B, DOK6, DPF3, DPYSL2, DRAXIN, DSCAM, DUSP26, DUSP8, EBF1, ECEL1, ELFN2, EMC10, EML5, EPB41L1, EPHA6, EPHA8, FAIM2, FRMD4A, FRRS1L, FRS3, FSTL4, GABBR1, GABBR2, GABRA2, GABRA3, GABRA4, GABRD, GABRG1, GALNT8, GALNT9, GALR1, GAS7, GFRA1, GFRA2, GJD2, GNAL, GNG2, GNG3, GPR162, GPR26, GPRASP1, GPRASP2, GPRIN3, GRAMD1B, GREM2, GRIA2, GRIN1, GRIN2B, GRIP2, GRIPAP1, GRM5, GUCY1B1, H2BC21, HCN2, HIVEP2, HMCN2, HOMER2, HOOK1, HPCAL4, HS6ST3, HTR5A, ICAM5, IDS, IGSF9B, IKZF1, INPP5J, INSYN2A, IQSEC3, ISLR2, JAKMIP3, KCNA1, KCNA6, KCNC2, KCND2, KCNF1, KCNH1, KCNJ6, KCNJ9, KCNMA1, KCTD16, KIAA0513, KIF21B, KIF26B, KLHL1, KSR2, L1CAM, LGI2, LGI3, LHFPL3, LMO2, MAP6, MAPK11, MAPT, MARCHF1, MARCHF4, MATCAP1, MATK, MGAT5B, MLXIPL, MMP24, MRAS, MYO16, MYT1L, NCALD, NCAM2, NCDN, NDRG4, NDST4, NECAB2, NEO1, NEURL1, NKAIN1, NOS1, NPIPA5, NPNT, NPTXR, NRXN1, NRXN2, NSG1, NSG2, NT5C1A, NTM, NTNG1, NXPH1, NYAP2, PACSIN1, PADI2, PAK6, PCDH15, PCDHB10, PCDHGA11, PCDHGC4, PCLO, PCP4, PCP4L1, PCSK1, PCSK2, PDGFB, PDIA2, PDZD7, PGAP4, PGM5, PHACTR1, PHACTR3, PHF24, PHYHIP, PITPNM3, PKIA, PLCH2, PLPPR4, PLXDC1, PLXNA4, PNMA3, PNMA5, PNMA8A, PNMA8C, POU2F2, PPFIA3, PPM1H, PPP1R1A, PPP2R2C, PPP2R5B, PRICKLE2, PRIMA1, PRKAR1B, PRKCE, PSD2, PTCHD1, PTPN5, PTPRN, PTPRN2, PTPRT, RAB11FIP4, RAB27B, RAB3C, RAB6B, RAPGEF3, RARRES2, RASGRF1, RBFOX3, RCAN3, RELL2, RELN, RGS11, RGS7, RIMS1, RIMS4, ROBO3, RPS6KA2, RTN1, RUNDC3A, RUSC2, SCD5, SCG2, SCN2A, SCN3B, SEZ6L, SEZ6L2, SGCA, SH2D5, SH3GL2, SH3PXD2A, SHD, SHISA6, SHISAL1, SHROOM2, SIDT1, SLC12A5, SLC16A2, SLC24A3, SLC32A1, SLC6A17, SLC7A14, SLC8A3, SLCO3A1, SLITRK3, SMIM10L2B, SMPD3, SNCB, SOD2, SPHKAP, SPOCK3, SPRYD3, SRCIN1, SRRM3, SSBP3, ST6GAL2, STX1B, SV2A, SV2C, SVOP, SYN1, SYN2, SYNGR1, SYNGR3, SYP, SYT1, SYT12, SYT13, SYT16, SYT2, SYT5, SYT7, TBC1D9, TCEAL2, TH, TMEM151B, TMEM196, TMEM229B, TMEM266, TMEM59L, TMEM63C, TNNI1, TNR, TNS1, TOR2A, TRIM67, TRIM7, TSPAN13, TSPYL2, TTC9B, UNC13A, UNC13C, VAMP2, VSNL1, VSTM2L, VWA5A, WFDC2, WSCD2, XKR7, ZCCHC12, ZFYVE28, ZNF439

Column: 18_2025_5764_MOESM1_ESM.xlsx-MTK_400-upDEGs-Symble
Genes (738): AAR2, AASS, ABHD12B, ACTR5, ADH5, ADPGK, ADPRM, AGBL4, AGL, AK2, ANAPC1, ANAPC10, ANAPC5, ANKRD37, ANXA7, APOC1, APOL4, APTX, AQR, ARFIP1, ARHGAP11A-SCG5, ARHGAP19, AS3MT, ASB3, ASCC1, ASCC3, ASNS, ATG16L1, ATG4C, ATG7, ATIC, ATOX1, ATP5F1A, ATP5F1C, ATP5MC3, ATP5ME, ATP5MF, ATP5MG, ATP5MJ, ATP5PD, ATP5PF, ATP5PO, ATP6V1G1, ATRAID, BARD1, BDNF, BIRC6, BMPR1A, BNIP3, BOLA2-SMG1P6, BORA, BPNT1, BRIX1, BRK1, BTF3, C11orf98, C12orf57, C14orf119, C19orf53, CCDC14, CCDC169, CCDC59, CCNB1IP1, CCNC, CCT3, CCT7, CCT8, CD9, CDC123, CDC25C, CEBPZ, CENPC, CENPK, CENPQ, CENPW, CEP192, CETN3, CFAP20, CGRRF1, CHEK2, CHMP4A, CHMP5, CHST9, CIAO2A, CIAO2B, CINP, CLDND1, CLPX, CMTR2, CNBP, CNOT2, CNPY2, COA1, COA3, COA6, COG2, COMMD1, COMMD10, COMMD6, COPS5, COQ3, COQ5, COX17, COX6A1, COX6B1, COX6C, COX7A2, COX7B, COX7C, COXFA4, CPSF3, CREB3L4, CRNKL1, CSPP1, CSTF1, CTNNB1, CTR9, CWC22, CWF19L1, CWF19L2, DAP3, DARS1, DDIAS, DDIT4, DDT, DDX18, DDX20, DDX47, DDX50, DENND4C, DGUOK, DHX15, DHX32, DMAC1, DMXL1, DNAJC19, DNAJC2, DNTTIP2, DOCK9, DPY30, DRG1, DTL, EAPP, ECD, ECI2, EDF1, EEF1A1, EEF1B2, EFL1, EIF2A, EIF3E, EIF3H, EIF3K, EIF3L, EIF3M, EIF4A2, EIF6, ELOVL7, ELP2, ELP6, EMC2, ENY2, EPRS1, ERAP2, ERCC6L, ERH, ESD, ESF1, EXOSC1, EXOSC10, EXOSC8, EXOSC9, EXT2, FAM13A, FAM162A, FAM32A, FANCA, FANCD2, FANCI, FANCM, FAU, FBL, FBXO38, FCF1, FERMT2, FIS1, FLAD1, FOLH1, FRG1, FUNDC2, FXR1, FZD6, GADD45GIP1, GAPDH, GEMIN2, GEMIN5, GFM2, GHITM, GLOD4, GLRX3, GNL3, GPN1, GPN3, GTF2H2, GTF3C3, H2AZ1, HACL1, HADH, HAX1, HBS1L, HEATR1, HEATR5B, HHLA1, HIGD2A, HINT1, HMGB2, HMGN1, HMGN3, HMGN4, HNRNPA1, HNRNPA1L3, HNRNPC, HOXB2, HSD17B4, HSPA9, HSPD1, HSPE1, HUS1, IARS1, IARS2, ICE2, ID2, IFIT2, IFT52, IGBP1, INTS14, INTS4, IQCB1, JMJD1C, KANSL2, KARS1, KAT7, KDM7A, KIN, KNTC1, L3HYPDH, LAP3, LAPTM4A, LDHA, LDHB, LRBA, LRPPRC, LSM1, LTV1, LYPLAL1, MAD2L1, MAGOH, MAK16, MALSU1, MAN2A1, MAP3K1, MAP3K7, MARCHF7, MAT2A, MCM6, MCM8, MCU, MCUB, MDN1, MDP1, MEA1, MED30, METAP1, METAP2, METTL23, METTL5, MFAP3L, MIX23, MLH1, MLH3, MLLT10, MMADHC, MOSPD1, MOSPD2, MPDU1, MPHOSPH10, MPHOSPH9, MRPL11, MRPL13, MRPL14, MRPL15, MRPL16, MRPL18, MRPL20, MRPL21, MRPL32, MRPL33, MRPL39, MRPL40, MRPL45, MRPL47, MRPL51, MRPL58, MRPS21, MRPS23, MRPS24, MRPS31, MRS2, MSH2, MT-CO2, MT-CO3, MT-ND3, MT1X, MTHFD2, MTIF2, MYL12B, MYL6, NAA38, NACA, NARS1, NBPF8, NCAPD3, NDC80, NDUFA1, NDUFA12, NDUFA2, NDUFA6, NDUFAB1, NDUFB2, NDUFB3, NDUFB4, NDUFB6, NDUFB7, NDUFB8, NDUFC2, NDUFS3, NDUFS5, NDUFV2, NEDD8, NEMP1, NFU1, NGLY1, NIFK, NIT2, NME1, NME2, NOAZFP, NOC3L, NOL11, NOL8, NOM1, NOP10, NOP16, NPIPB13, NPIPB5, NPM1, NRDC, NSL1, NSMAF, NSMCE1, NSMCE4A, NUDT1, NUDT5, NUP107, NUP133, NUP160, NUP205, NUP37, NUP42, NUP54, NUP88, NVL, OIP5, OMA1, ORC2, ORC3, ORC5, ORC6, OST4, PAICS, PALB2, PAM16, PARL, PARP4, PCID2, PCNA, PDCD10, PDCD6IP, PDCL3, PDGFRA, PELI1, PEX19, PFDN1, PFDN5, PGAM1, PGK1, PGM2, PGM3, PHB1, PHKA1, PIK3R4, PLAAT4, PLGRKT, PLS3, PMAIP1, PMPCB, PNN, PNP, PNPT1, POC5, POGLUT1, POLA1, POLQ, POLR2B, POLR2G, POLR2K, POLR3C, POMP, PON2, POT1, PPIA, PPP1R3C, PPP1R8, PPT1, PPWD1, PRCP, PRDX3, PRDX4, PRKD3, PROM1, PSMA1, PSMA2, PSMA4, PSMA6, PSMB1, PSMB3, PSMB4, PSMB7, PSMC2, PSMC6, PSMD1, PSMD14, PSMD6, PSMD7, PSMG2, PTCD3, PUM3, PUS3, PWP1, RAB5IF, RABGGTB, RACK1, RAD51AP1, RAD54B, RAN, RASSF3, RBFA, RBIS, RBM39, RBX1, RCL1, RECQL, RESF1, REXO2, RFC3, RFC4, RGS10, RIOK2, RNASE1, RNF19A, RNF4, RP9, RPA2, RPA3, RPAIN, RPE65, RPF1, RPF2, RPL10, RPL10A, RPL11, RPL12, RPL13, RPL13A, RPL14, RPL15, RPL17, RPL18, RPL19, RPL21, RPL22, RPL23, RPL23A, RPL24, RPL26, RPL26L1, RPL27, RPL27A, RPL28, RPL29, RPL30, RPL31, RPL32, RPL34, RPL35, RPL35A, RPL36, RPL36A, RPL36A-HNRNPH2, RPL36AL, RPL37, RPL37A, RPL38, RPL39, RPL4, RPL41, RPL5, RPL6, RPL7, RPL7A, RPL9, RPLP0, RPLP1, RPLP2, RPN2, RPP30, RPS10, RPS11, RPS12, RPS13, RPS14, RPS15, RPS15A, RPS16, RPS17, RPS18, RPS19, RPS20, RPS21, RPS23, RPS24, RPS25, RPS26, RPS27, RPS27A, RPS28, RPS29, RPS3, RPS3A, RPS4X, RPS5, RPS6, RPS7, RPS8, RPSA, RPSA2, RRAS2, RSRC2, RTRAF, SARNP, SDHC, SDHD, SEC61G, SELENOF, SELENOP, SEM1, SERBP1, SERF1A, SERINC5, SF3B1, SF3B5, SF3B6, SFPQ, SH3BGR, SHCBP1, SIVA1, SLC11A2, SLC25A17, SLC25A26, SLC25A5, SLC37A3, SLC38A9, SLIRP, SMC6, SMG8, SMIM20, SMIM26, SMIM30, SMIM7, SMN1, SNAPC1, SNRPA1, SNRPC, SNRPD2, SNRPE, SNRPF, SNRPG, SNX2, SNX5, SOD1, SPAG5, SPCS1, SPG11, SRP72, SRSF11, SRSF7, SS18L2, SSB, SSBP1, STAG2, STC1, STK38L, STX8, SUCLA2, SUPT4H1, SUPV3L1, SYF2, TADA2A, TAF9, TARS1, TBK1, TCL1B, TEFM, TFB2M, TFRC, THADA, THYN1, TIMCC, TIMM10, TIMM50, TIMM8B, TIMM9, TIMMDC1, TIPARP, TM2D2, TMA7, TMEM126B, TMEM135, TMEM14B, TMEM165, TMEM183A, TMEM258, TMEM60, TMEM87A, TMSB4X, TMTC3, TMX2, TOMM22, TOMM5, TOMM6, TOMM7, TOPORS, TOR1A, TP53I3, TPP2, TPR, TPT1, TRA2B, TRAPPC11, TRDMT1, TRIAP1, TRIP4, TSG101, TTC1, TTC21B, TTC27, TTI1, TTK, TXN, TXNDC17, TYW1, TYW1B, UBA52, UBAC1, UFC1, UFL1, UFSP2, UGT8, ULK4, UQCC2, UQCR10, UQCR11, UQCRB, UQCRC2, UQCRH, UQCRHL, USP18, USP28, UTP15, UTP18, UXT, VCAN, VDAC2, VDAC3, VIPAS39, VKORC1, VRK1, WASHC4, WDR11, WDR12, WDR36, WDR43, WDR70, WDR75, WEE1, WRN, XRCC2, XRCC4, XRCC5, XRCC6, XRN2, ZBTB11, ZCCHC4, ZDHHC4, ZFYVE9, ZGRF1, ZMAT2, ZMYM2, ZNF12, ZNF155, ZNF207, ZNF223, ZNF273, ZNF28, ZNF320, ZNF35, ZNF486, ZNF587B, ZNF638, ZNF736, ZNF814, ZNF816, ZNF830, ZNF93, ZNG1B, ZNHIT3, ZW10, ZWINT

Column: 18_2025_5764_MOESM1_ESM.xlsx-MTK_400-downDEGs-Symble
Genes (901): ABCA2, ABCA3, ABCB6, ABCC9, ABCG4, ABHD2, ABTB3, ACHE, ACP2, ACVR2B, ADAM19, ADCY1, ADCY5, ADCY6, ADCY9, ADCYAP1R1, ADD2, ADGRB1, ADGRB2, ADGRL1, ADORA1, AGAP1, AGAP2, AGAP3, AGO1, AGPAT1, AGRN, AHDC1, AHNAK2, AJAP1, AKAP8L, ALCAM, ALK, ALKBH5, AMBRA1, AMOTL2, AMPD2, ANK1, ANKRD11, ANKRD13D, ANKRD6, ANKS1A, ANO8, AP1B1, AP1M1, AP2A1, AP2A2, AP3D1, APBA1, APBA2, APBB1, APC2, APLP1, ARAP1, ARHGAP23, ARHGEF1, ARHGEF25, ARHGEF4, ARID1A, ARK2C, ARL4A, ARMC5, ARMCX4, ARRB1, ARSA, ASIC1, ASIC4, ATAD3A, ATF6B, ATG9A, ATN1, ATP13A1, ATP13A2, ATP1A3, ATP2B3, ATP6AP1, ATP6V0A1, ATP6V0C, ATP9A, ATXN2, ATXN2L, ATXN7L3, AXL, B3GAT1, B3GAT3, B4GALNT4, BAG6, BAHCC1, BAIAP2, BAIAP3, BAP1, BAZ2A, BBS1, BCL9L, BCR, BHLHE22, BIN1, BMP5, BOK, BRD4, BRF1, BRSK1, BRSK2, BTNL9, C17orf113, C1QL4, C22orf42, C2CD2L, C2CD4C, CACNA1G, CACNA1H, CACNA2D2, CACNB3, CACNG7, CACNG8, CAD, CADM2, CADM3, CALM3, CAMK2B, CAMK2N2, CAMKV, CAMSAP3, CAND2, CANT1, CASKIN1, CASTOR2, CBARP, CBX5, CCAR2, CCDC102A, CCDC184, CCDC85A, CCND1, CDC42BPB, CDH22, CDH23, CDH4, CDH7, CDHR1, CDIP1, CDK20, CDK5R2, CDK9, CDKN2D, CELF3, CELF5, CELF6, CELSR2, CEP131, CEP170B, CERCAM, CHD4, CHD8, CHERP, CHGA, CHGB, CHRNA2, CHRNA4, CHRNB2, CHRNB4, CHST1, CHST3, CIC, CLASRP, CLEC16A, CLIP2, CLIP3, CLPB, CLSTN1, CLSTN2, CLSTN3, CLUH, CMBL, CMIP, CNIH2, CNNM2, CNR1, CNTN2, CNTNAP2, COASY, COL11A2, COL6A1, CORO6, CPLX3, CPNE5, CPSF1, CPSF7, CPT1B, CPT1C, CRABP2, CRB2, CREBBP, CRMP1, CSNK1D, CTBP1, CTIF, CTNND2, CTXND1, CX3CL1, CXADR, CYTH2, D2HGDH, DAB2IP, DAG1, DCC, DCHS2, DCTN1, DDR1, DDX51, DENND1A, DENND4B, DENND6B, DGCR2, DHCR7, DIS3L2, DISP2, DKK3, DLC1, DLG4, DLG5, DLGAP3, DLGAP4, DLL1, DMTN, DMWD, DNAJC5, DOC2B, DPF3, DPP6, DPYSL2, DPYSL4, DPYSL5, DRD2, DSEL, DTX1, DTX3, DUSP8, DVL3, DYNC1H1, EBF1, EBF3, EBF4, ECEL1, EDC4, EEF1A2, EFNA2, EHMT2, EIF4G1, ELFN2, EME2, ENTREP3, EPB41, EPB41L1, EPB41L4A, EPHA8, EPHB1, EPHB2, EPHB3, EPN1, ERFL, ERGIC1, EVI5L, EXT1, EXTL3, FADS2, FAIM2, FAM131C, FAM168B, FAM193A, FAM222B, FAM43B, FASN, FAT3, FBRS, FBXL16, FBXL19, FBXO41, FCHO1, FGD1, FIGN, FIZ1, FLNC, FOSB, FOXK1, FOXN4, FOXRED2, FRMD4A, FRRS1L, FSD1, FZR1, G6PD, GABBR1, GABBR2, GABRA3, GAL3ST3, GALNT16, GALNT17, GALNT2, GALNT9, GAS7, GATAD2A, GBF1, GDI1, GFOD2, GFRA1, GFRA2, GIPR, GLT1D1, GMIP, GNAL, GNAO1, GNL1, GOLGA2, GPR162, GPRIN1, GPRIN2, GPRIN3, GRAMD1B, GREM2, GRID1, GRIK4, GRIK5, GRIN1, GRIN2B, GRIN2D, GRINA, GTF2F1, HABP4, HCFC1, HCN3, HDAC5, HDAC6, HECTD4, HECW1, HERC2, HES5, HGS, HHIP, HHIPL1, HID1, HK1, HNRNPUL2, HPCAL1, HPCAL4, HRH3, HS3ST4, HS6ST1, HSF1, HSF4, HUWE1, ICAM5, ID4, IDS, INPP5J, INSYN2B, INTS1, IP6K1, IQSEC1, IQSEC3, IRAK1, IRF2BPL, IRGQ, IRX5, ISLR2, ITSN1, JAKMIP3, JCAD, JMJD6, JPH3, JUN, KCNA6, KCNAB2, KCND3, KCNH2, KCNH5, KCNH8, KCNJ12, KCNQ2, KDM5B, KIAA0513, KIAA0930, KIAA1549L, KIF17, KIF1A, KIF1B, KIF21B, KIF26B, KIF5A, KIRREL2, KLC2, KLHL1, KLHL26, KLHL35, KLHL36, KMT2B, KRABD3, KSR2, L1CAM, LAMA4, LARP1, LCNL1, LCP1, LDB3, LGI2, LGI3, LHFPL4, LHX1, LHX5, LIMCH1, LIMK1, LLGL1, LMTK1, LMTK3, LOC728392, LRCH4, LRFN1, LRFN3, LRP1, LRRC4B, LRRC73, MAB21L2, MADD, MAGED4, MAGED4B, MAGEE1, MAGEL2, MAMDC4, MAML3, MAOB, MAP1S, MAP2K2, MAP3K10, MAP3K9, MAP4, MAP6, MAP7D1, MAPK4, MAPK8IP2, MAPT, MARCHF4, MARK4, MAST1, MAST3, MBOAT7, MCC, MDC1, MECP2, MED12, MED16, MED24, MED25, MEF2D, MEGF6, MEGF8, MFSD12, MFSD2A, MGAT3, MGAT5B, MGRN1, MICAL1, MICALL2, MINK1, MLLT1, MMP17, MN1, MNT, MON1B, MORC2, MORN4, MPP2, MPRIP, MRTFA, MSI1, MSL1, MTUS2, MVB12B, MVD, MYCL, MYH7, MYO18A, NACAD, NADK2, NCALD, NCDN, NCKAP5, NCKAP5L, NDRG4, NECAB2, NECTIN1, NEFL, NEFM, NEO1, NEURL1, NEURL4, NEUROD1, NEUROG2, NHERF2, NHLH1, NHLH2, NKAIN1, NKD1, NKX6-1, NLGN2, NLGN3, NOC4L, NOL4L, NOTCH3, NOVA2, NPEPL1, NPIPA5, NPR2, NPTXR, NR2F1, NR2F2, NR4A3, NRP2, NRXN2, NTM, NTN1, NTRK1, NTRK2, NUAK1, NUDT19, NUMA1, NUMBL, NUTM2D, NYAP1, OBSL1, OGDH, OLFML2A, OPRL1, ORAI2, OTP, OTUD5, OTUD7A, P2RX3, P3H4, P4HTM, PABPC1L2A, PACS1, PACSIN1, PADI2, PALM, PCDH17, PCDHGA10, PCDHGB6, PCDHGC4, PCED1A, PCNT, PCNX3, PCSK2, PCSK4, PDE1B, PDE4A, PDPK1, PDZD4, PDZD7, PELI3, PEX6, PFKM, PGM2L1, PHF21B, PHF24, PHYHIP, PIANP, PIP4K2B, PITPNM1, PITPNM3, PLBD2, PLCB2, PLCH2, PLD3, PLEKHA6, PLEKHA7, PLK3, PLPPR2, PLPPR3, PLXNA1, PLXNA2, PLXNA3, PLXNA4, PLXNB1, PNMA3, PNMA8A, PNMA8B, PNMA8C, PNPO, POLR2A, POR, PORCN, POU2F2, PPDPF, PPFIA3, PPM1H, PPP1R15B, PPP1R26, PPP1R9B, PPP2R2C, PPP2R5B, PPP6R1, PRAF2, PRAME, PRICKLE2, PRIMA1, PRKACA, PRKAR1B, PRKCE, PRKCZ, PROSER3, PRPF8, PRR12, PRR36, PRRC2A, PRRC2B, PRRT1, PRRT2, PRSS12, PRSS53, PRXL2B, PSD, PSD2, PTCH1, PTGER3, PTGIS, PTPN1, PTPN18, PTPN23, PTPRF, PTPRN, PTPRN2, PTPRS, PTPRT, R3HDM2, RAB11B, RAB11FIP3, RAB11FIP4, RAB36, RAB3A, RAB6B, RABL2B, RAD54L2, RAI1, RALGDS, RASA4, RASA4B, RASD1, RASGRF1, RBM10, RELL2, RELN, REM2, RET, RETREG2, RETREG3, RFTN1, RFX1, RGL2, RGMA, RGMB, RGS3, RHBDD2, RHOBTB2, RHOU, RHPN1, RIMBP2, RIMS3, RIMS4, RIN1, RING1, RIPOR1, RNF187, RNF228, RNF40, ROBO3, RPS6KA2, RPTOR, RTL10, RTN4RL1, RTN4RL2, RUNDC3A, RUSC1, RUSC2, RXRA, SAMD10, SAMD14, SAMD5, SART1, SAXO4, SBF1, SBK1, SCAF1, SCD5, SCN3B, SCUBE1, SCUBE3, SDC3, SDK1, SEC16A, SELENON, SEMA3F, SEMA4F, SEMA5B, SEMA6B, SEMA7A, SERPINA5, SEZ6L, SEZ6L2, SF3A1, SF3B2, SFXN3, SGCA, SGSH, SGSM2, SGTA, SH2D5, SH3PXD2B, SHANK1, SHC2, SHD, SHF, SHH, SHISA6, SHISA9, SHISAL1, SHOX2, SHROOM2, SIK3, SIPA1L3, SIX3, SLC12A5, SLC17A8, SLC22A17, SLC22A23, SLC25A1, SLC25A22, SLC25A23, SLC27A4, SLC35C1, SLC35E1, SLC39A3, SLC43A2, SLC4A3, SLC6A17, SLC6A9, SLC75A1, SLC7A14, SLC8A2, SLIT1, SLIT3, SLITRK3, SMARCA4, SMG6, SMIM10L2B, SMPD3, SMTN, SNCB, SNPH, SNX19, SOD2, SORCS2, SOX3, SPATA2, SPMIP5, SPNS2, SPOCK2, SPRYD3, SRCAP, SRCIN1, SREBF2, SRGAP3, SSBP3, SSTR2, ST6GAL2, ST8SIA1, STK11IP, STK32C, STMN3, STX1B, SUPT5H, SUSD4, SV2A, SVOP, SYN1, SYN2, SYNGAP1, SYNGR1, SYNGR3, SYNPO, SYP, SYT13, SYT2, SYT3, SYT4, SYT5, SYT7, SYVN1, TAOK2, TAPBP, TBC1D24, TBKBP1, TDRP, TECPR1, TENM2, TENM4, TERF2, TIPE1, TLCD3B, TLE4, TLN2, TMCC2, TMEM130, TMEM132A, TMEM145, TMEM151B, TMEM229B, TMEM59L, TMEM63B, TMEM63C, TMEM8B, TMEM94, TNK2, TNNI1, TNPO2, TNR, TNRC18, TNRC6C, TNS1, TOR2A, TOX2, TP53, TPPP, TRAF7, TRAK1, TRAPPC9, TRIM67, TRIM7, TRMT2A, TSC2, TSHZ2, TSPAN13, TSPAN17, TSPAN18, TSPAN2, TSPOAP1, TSPYL1, TSPYL2, TTC28, TTC9B, TTYH1, TTYH3, TUB, TUBB3, TUBG2, UBAP2L, UBE2H, UNC13A, UNC13B, UNC5A, UNCX, UPF1, USP20, USP22, VARS1, VAV2, VPS9D1, VSTM2L, VSX2, VXN, WDR13, WDR6, WDR81, WDTC1, WIZ, WNT4, WNT7B, WWC1, XKR7, YTHDF1, ZC3H3, ZC3H7B, ZDHHC22, ZER1, ZMIZ1, ZMIZ2, ZMYM3, ZNF142, ZNF213, ZNF316, ZNF414, ZNF423, ZNF439, ZNF512B, ZNF536, ZNF579, ZNF592, ZNF618, ZNF628, ZNF629, ZNF777, ZSWIM8
